Paper: PMC8790239
Gene lists read by software from the paper's tables and supplementary files (Rummagene). Names were converted to human gene symbols, whatever the organism studied; row order is not kept.

Column: fgene-12-779923.nxml--Name
Caption: hsa-miR-185-5p. More details on the miRNA–mRNA/lncRNA interactions in the ceRNA network are listed in **Table 5**  The pairwise relationships in the lncRNA–miRNA–mRNA ceRNA networkRP11-111K18.2TANC2SETD7CREB1ARRDC4RP1-193H18.2SGMS2AGFG1
Genes (25): HNRNPL, BMX, BTNL8, FGF13, PRRG4, MMP9, COX7B, MAOA, OLAH, CACNA1E, LILRA5, ARG1, HTRA1, CLEC4D, FCAR, SEMG1, CFD, ECHDC3, CLEC5A, MCEMP1, VSIG4, SAP30, SLC26A8, INSC, ANKRD22

Column: fgene-12-779923.nxml--Name_1
Genes (24): SPTLC3, GLYATL1, BTNL3, ZNF536, SH3GL3, HLA-DQA1, SRCIN1, CXADR, PRTG, ACSM2A, RBMS3, ZNF595, OVOL2, USP43, FAM133A, LECT2, GAGE1, SHOX, ARK2C, THSD4, GABRB2, FAT3, TIMM8A, LPAR4

Column: fgene-12-779923.nxml--mRNA_lncRNA
Genes (6): CREB1, ARRDC4, SGMS2, TANC2, AGFG1, SETD7
